Paper: PMC3881858
Source: Rummagene, which extracts columns of genes from supplementary tables. Genes are given as human symbols even where the study used another organism, and not in the table's order.

Column: jaos-20-06-0607.nxml--Unnamed_0
Caption: The results of peel bond strength are shown in **Table 1**  Peel strength (MPa) at 24 hG1G2G3G4G5G6G7G8G9
Genes (6): BAG6 C6orf47 MSH5 PRB3 GPANK1 CLIC1
